Paper: PMC6017976
Gene lists read by software from the paper's tables and supplementary files (Rummagene). Names were converted to human gene symbols, whatever the organism studied; row order is not kept.

Column: molecules-23-00555.nxml--CYPs
Caption: shown in Figure 3. Their IC50 values and IC50 shift were also listed in **Table 2**  IC50 (μM) values of sauchinone and each well-known reversible inhibitor on the respective CYP activity in HLMs. Also shown are the IC50 values and IC50 shifts of sauchinone and each well-known time-dependent inhibitor on each CYP’s activity in HLMsIC50 (μM)0 minCYP1A2CYP2A6CYP2B6CYP2C9CYP2C19CYP2D6CYP2E1CYP3A4
Genes (8): CYP1A2, CYP2A6, CYP2B6, CYP2C19, CYP2C9, CYP2D6, CYP2E1, CYP3A4
